Paper: PMC4511969
Gene lists read by software from the paper's tables and supplementary files (Rummagene). Names were converted to human gene symbols, whatever the organism studied; row order is not kept.

Column: 13059_2015_711_MOESM1_ESM.pdf-32-Unnamed_0
Caption: We prepared **1**  Supplementary Material contains Supplementary Figs. S1–S15, Supplementary Tables S1–S17, Supplementary Note, and Supplementary References
Genes (18): ACOX1 AGL CCK CLN5 DRD2 GABRR2 GBE1 GYS2 HEATR1 HTR2C MYO7A PDE6C PHKB RGS9BP RRH STK40 STRA6 TRPM1

Column: 13059_2015_711_MOESM1_ESM.pdf-33-Unnamed_0
Caption: We prepared **1**  Supplementary Material contains Supplementary Figs. S1–S15, Supplementary Tables S1–S17, Supplementary Note, and Supplementary References
Genes (25): ADCK1 AIFM2 ALKBH1 ATG13 BCL2A1 CHDH COQ8A CRLS1 FLVCR1 GOT2 HK1 HSPA4 IARS2 LACTB LARS2 MPP7 MRPL58 MRPS18A NDUFA5 PDE12 PEMT POLDIP2 SNX13 TRAF6 XPNPEP3

Column: 13059_2015_711_MOESM1_ESM.pdf-34-Unnamed_0
Caption: We prepared **1**  Supplementary Material contains Supplementary Figs. S1–S15, Supplementary Tables S1–S17, Supplementary Note, and Supplementary References
Genes (12): AGPAT5 FASTKD3 FEN1 MCUB MRPL39 MRPL48 PICK1 PPP3CA RSAD2 SAMM50 SOD1 UNG
